Paper: PMC9612344
Gene lists read by software from the paper's tables and supplementary files (Rummagene). Names were converted to human gene symbols, whatever the organism studied; row order is not kept.

Column: pharmaceutics-14-02000.nxml--Formulation_Code
Caption: The results of the PB design are presented in **Table 3**  Experimental Responses Results in Plackett–Burman DesignF1F2F3F4F5F6F7F8F9F10F11F12
Genes (10): F11, F10, F5, F12, ATP5PF, F8, F2, F3, F9, F7
